Paper: PMC11610584
Gene lists read by software from the paper's tables and supplementary files (Rummagene). Names were converted to human gene symbols, whatever the organism studied; row order is not kept.

Column: 1747.nxml-Table_2-Gene_s_affected
Genes (14): CSNK2B, SCN1A, ALS2, NRXN1, SHANK3, NOTCH3, MCF2, HCFC1, GNB2, HNRNPU, AFF3, AFF4, PHOX2B, ZBTB20

Column: Supplemental_Tables.xlsx-Supplemental_Table_S4-Unnamed_3
Genes (62): ATXN10, SAMD12, ARX, ATXN3, YEATS2, TBP, DMPK, GLS, PABPN1, TNRC6A, PPP2R2B, CNBP, PHOX2B, PRNP, CBL, AFF2, NOTCH2NLC, NOP56, CACNA1A, GIPC1, ATN1, BEAN1, HTT, SOX3, ZIC2, HOXD13, TMEM185A, EIF4A3, RAPGEF2, KCNIP4, FRA10AC1, BCLAF3, ATXN8, STARD7, ATXN2, AFF3, ATXN7, ZFHX3, PRDM12, MED12, TRIO, COMP, FXN, ZDHHC14, FOXL2, ATXN1, MUSK, XYLT1, MARCHF6, CSTB, AR, ZNF713, LRP12, TCF4, VWA1, RUNX2, NOTCH2NLA, HOXA13, DIP2B, FMR1, RFC1, JPH3

Column: Supplemental_Figures.pdf-2-TMEM237_LOC729224SNORD70
Genes (5): MPP4, STRADB, ALS2, TRAK2, TMEM237

Column: Supplemental_Figures.pdf-3-Unnamed_0
Genes (7): LITAFD, PMM2, CARHSP1, HAPSTR1, USP7, ABAT, TMEM186
